Gene lists read by software from the paper's tables and supplementary files (Rummagene). Names were converted to human gene symbols, whatever the organism studied; row order is not kept.

Genes (10): C6, PLAC8, C7, C4A, C5, C9, SUPT20H, C12orf57, C2, C3
Column: 0034-8910-rsp-S0034-89102015049005149.nxml--Couple
Caption: The participants’ social, economic, and demographic data are listed in the **Table**  Composition of the Study Group and the sociodemographic characteristics of the participants, Sao Paulo city, Southeastern Brazil, 2011C1C2C3C4C5C6C7C8C9C10C11C12C13C14C15

Paper: PMC4390069
